Source: Rummagene, which extracts columns of genes from supplementary tables. Genes are given as human symbols even where the study used another organism, and not in the table's order.

Genes (22): ANG, ANGPT1, ANPEP, ARHGAP24, CXCL8, FGFBP2, FLT3, HGF, IGF2BP2, IL18, JAG1, KLF5, NRP1, PDGFA, PDGFC, PDGFD, PECAM1, RHOB, S1PR3, TGFBI, TNFAIP2, VEGFA
Column: v1.xml-Table_1-Gene_Symbol

Paper: PMC2917842
